Paper: PMC9102926
Source: Rummagene, which extracts columns of genes from supplementary tables. Genes are given as human symbols even where the study used another organism, and not in the table's order.

Column: sensors-22-03439.nxml--Class
Caption: free instances. The prediction precision in Cases 1 and 2 is, respectively, listed in **Table 6**  Prediction precision of DCNN–SVM for collision localization in Case 1C1C2C3C4C5C6C7C8C9C10Mean precision
Genes (8): C12orf57, C2, C3, C4A, C5, C6, C7, C9
